Paper: PMC6273535
Source: Rummagene, which extracts columns of genes from supplementary tables. Genes are given as human symbols even where the study used another organism, and not in the table's order.

Column: molecules-21-01600.nxml--Abbreviations
Caption: protein interaction network. Predicted DNJ targets and the probabilistic confidence score are presented in **Table 3**  Predicted DNJ targetsGLAGANABCALRMGAMGAA
Genes (5): CALR GAA GANAB GLA MGAM
